Paper: PMC7934848
Source: Rummagene, which extracts columns of genes from supplementary tables. Genes are given as human symbols even where the study used another organism, and not in the table's order.

Column: jciinsight-6-143474-s165.xlsx-log2_LFQ_values-Unnamed_58
Caption: Supplemental Data Set 1
Genes (292): AAK1 ABL1 ABL2 ACVR1 ACVR1B ACVR2A ACVRL1 ADCK1 AKT1 AKT2 AKT3 ATM AURKA AURKB AXL BMP2K BMPR1A BMPR1B BMPR2 BMX BRAF BRSK2 BTK BUB1 CAMK1 CAMK1D CAMK2A CAMK2B CAMK2D CAMK2G CAMK4 CAMKK1 CAMKK2 CASK CDC42BPA CDC42BPB CDK1 CDK10 CDK12 CDK13 CDK14 CDK16 CDK17 CDK18 CDK2 CDK4 CDK5 CDK6 CDK7 CDK8 CDK9 CDKL5 CHEK1 CHEK2 CHUK CLK1 CLK2 CLK4 CSF1R CSK CSNK1D CSNK1E CSNK1G1 CSNK1G2 CSNK1G3 CSNK2A1 CSNK2A2 DAPK2 DAPK3 DDR1 DDR2 DMPK DYRK1A EGFR EIF2AK1 EIF2AK2 EIF2AK3 EIF2AK4 EPHA1 EPHA2 EPHA3 EPHA4 EPHA7 EPHA8 EPHB1 EPHB2 EPHB3 EPHB4 ERBB4 ERN1 ERN2 FER FES FGFR1 FGFR2 FGFR4 FGR FLT4 FRK FYN GAK GRK6 GSK3A GSK3B HCK HIPK2 IGF1R IKBKB IKBKE ILK INSR IRAK1 IRAK3 IRAK4 ITK JAK1 JAK3 KDR KIT LATS1 LATS2 LCK LIMK1 LIMK2 LRRK2 LYN MAP2K1 MAP2K2 MAP2K3 MAP2K4 MAP2K5 MAP2K6 MAP3K1 MAP3K11 MAP3K2 MAP3K20 MAP3K21 MAP3K3 MAP3K4 MAP3K5 MAP3K6 MAP3K7 MAP4K1 MAP4K2 MAP4K3 MAP4K4 MAP4K5 MAPK1 MAPK10 MAPK11 MAPK14 MAPK3 MAPK6 MAPK7 MAPK8 MAPK9 MARK1 MARK2 MARK3 MARK4 MAST3 MASTL MELK MERTK MET MINK1 MST1R MTOR MUSK MYLK MYLK3 NEK1 NEK2 NEK3 NEK9 NRBP1 NRK NUAK1 OBSCN OXSR1 PAK2 PAK4 PAK5 PDGFRA PDGFRB PHKG2 PI4K2B PI4KA PIK3C2A PIK3C3 PIK3CG PIK3R1 PIK3R2 PIK3R4 PIKFYVE PIP4K2A PIP4K2B PIP4K2C PIP5K1A PIP5K1B PIP5K1C PKMYT1 PKN1 PKN2 PLK1 PLK4 POMK PRAG1 PRKAA1 PRKAA2 PRKACA PRKACB PRKCA PRKCB PRKCD PRKCE PRKCH PRKCQ PRKD1 PRKD2 PRKD3 PRKDC PRKG1 PRKG2 PTK2 PTK2B PTK6 PTK7 RIOK2 RIPK1 RIPK2 RIPK3 ROCK1 ROCK2 ROR2 RPS6KA1 RPS6KA2 RPS6KA3 RPS6KA4 RPS6KA5 RPS6KA6 RPS6KB1 SCYL1 SIK2 SIK3 SLK SNRK SRC SRPK1 SRPK2 STK10 STK11 STK16 STK17A STK24 STK26 STK3 STK33 STK35 STK38 STK38L STK39 STK4 STRADA STRADB SYK TAOK1 TAOK2 TAOK3 TBK1 TBXT TEC TEK TGFBR1 TGFBR2 TLK1 TLK2 TNIK TNK2 TP53RK TRIM28 TTK TTN TYK2 TYRO3 ULK3 VRK2 WEE1 WNK1 WNK2 WNK3 YES1

Column: jciinsight-6-143474-s165.xlsx-log2_s-SILAC_ratios-Unnamed_42; jciinsight-6-143474-s165.xlsx-PDGFRA_vs_WT_s-SILAC-Unnamed_48; jciinsight-6-143474-s165.xlsx-KIT_vs_WT_s-SILAC-Unnamed_48; jciinsight-6-143474-s165.xlsx-KIT_vs_PDGFRA_s-SILAC-Unnamed_48; jciinsight-6-143474-s165.xlsx-KIT_PDGFRA_vs_Normal_s-SILAC-Unnamed_48
Caption: Supplemental Data Set 1
Genes (180): AAK1 ABL1 ABL2 ACVR1 ACVR1B ACVR2A AKT1 AKT2 AKT3 AURKA AXL BMP2K BMPR2 BRAF CAMK2D CAMK2G CAMK4 CAMKK2 CDC42BPB CDK1 CDK12 CDK13 CDK14 CDK16 CDK17 CDK18 CDK2 CDK4 CDK5 CDK6 CDK7 CDK9 CHEK1 CHEK2 CLK2 CSK CSNK1A1 CSNK1D CSNK1E CSNK1G1 CSNK1G3 CSNK2A1 CSNK2A2 DAPK3 DDR1 DDR2 DYRK1A EGFR EIF2AK1 EIF2AK2 EIF2AK4 EPHA2 EPHA3 EPHA4 EPHA7 EPHB1 EPHB2 EPHB3 EPHB4 FER FES FGFR1 FRK FYN GAK GSK3A GSK3B IGF1R IKBKB ILK INSR IRAK4 JAK1 LCK LIMK1 LYN MAP2K1 MAP2K2 MAP2K3 MAP2K4 MAP2K6 MAP3K11 MAP3K2 MAP3K20 MAP3K3 MAP3K4 MAP4K1 MAP4K3 MAP4K4 MAP4K5 MAPK1 MAPK10 MAPK14 MAPK3 MAPK8 MAPK9 MARK2 MARK3 MERTK MET MINK1 MST1R MTOR MYLK NEK1 NEK3 NEK9 OXSR1 PAK4 PDPK1 PIK3C3 PIKFYVE PIP4K2A PIP4K2B PIP4K2C PKMYT1 PKN1 PKN2 PRKAA1 PRKAA2 PRKACA PRKACB PRKCA PRKCB PRKCD PRKCE PRKCQ PRKD1 PRKD2 PRKD3 PRKDC PRKG1 PTK2 PTK2B PTK6 RIOK2 RIPK1 RIPK2 ROCK1 ROCK2 RPS6KA1 RPS6KA3 RPS6KA4 RPS6KA5 RPS6KB1 SIK2 SIK3 SLK SRC SRPK1 SRPK2 STK10 STK11 STK16 STK24 STK26 STK3 STK33 STK35 STK38 STK38L STK4 STRADA SYK TAOK1 TAOK2 TAOK3 TBK1 TBXT TEC TGFBR1 TGFBR2 TLK2 TNIK TNK2 TP53RK TRIM28 ULK3 WEE1 YES1

Column: jciinsight-6-143474-s165.xlsx-PDGFRA_vs_WT_LFQ-Unnamed_64; jciinsight-6-143474-s165.xlsx-KIT_vs_WT_LFQ-Unnamed_64; jciinsight-6-143474-s165.xlsx-KIT_vs_PDGFRA_LFQ-Unnamed_64; jciinsight-6-143474-s165.xlsx-KIT_PDGFRA_vs_Normal_LFQ-Unnamed_64
Caption: Supplemental Data Set 1
Genes (240): AAK1 ABL1 ABL2 ACVR1 ACVR1B ACVR2A ADCK1 AKT1 AKT2 AKT3 AURKA AXL BMP2K BMPR1A BMPR1B BMPR2 BMX BRAF BRSK2 BTK BUB1 CAMK1 CAMK1D CAMK2A CAMK2D CAMK2G CAMK4 CAMKK2 CASK CDC42BPA CDC42BPB CDK1 CDK10 CDK13 CDK14 CDK16 CDK17 CDK18 CDK2 CDK4 CDK5 CDK6 CDK7 CDK9 CDKL5 CHEK2 CHUK CLK1 CLK2 CSF1R CSK CSNK1D CSNK1E CSNK1G1 CSNK1G3 CSNK2A1 CSNK2A2 DAPK3 DDR1 DDR2 DMPK DYRK1A EGFR EIF2AK2 EIF2AK3 EIF2AK4 EPHA1 EPHA2 EPHA3 EPHA4 EPHA7 EPHB1 EPHB2 EPHB3 EPHB4 ERN1 FER FES FGFR1 FGFR2 FGR FLT4 FRK FYN GAK GRK6 GSK3A GSK3B HCK IGF1R IKBKB IKBKE ILK INSR IRAK3 IRAK4 ITK JAK1 JAK3 KIT LATS1 LCK LIMK1 LIMK2 LRRK2 LYN MAP2K1 MAP2K2 MAP2K3 MAP2K4 MAP2K5 MAP2K6 MAP3K1 MAP3K11 MAP3K2 MAP3K20 MAP3K3 MAP3K4 MAP3K5 MAP4K3 MAP4K4 MAP4K5 MAPK1 MAPK10 MAPK11 MAPK14 MAPK3 MAPK7 MAPK8 MAPK9 MARK1 MARK2 MARK3 MELK MERTK MET MINK1 MST1R MTOR MYLK MYLK3 NEK1 NEK3 NEK9 NRK NUAK1 OBSCN OXSR1 PAK4 PDGFRA PDGFRB PHKG2 PI4K2B PI4KA PIK3C3 PIK3R1 PIK3R4 PIKFYVE PIP4K2A PIP4K2B PIP4K2C PIP5K1C PKMYT1 PKN1 PKN2 PLK1 PRKAA1 PRKAA2 PRKACA PRKACB PRKCA PRKCB PRKCD PRKCE PRKCQ PRKD1 PRKD2 PRKD3 PRKDC PRKG1 PTK2 PTK2B PTK6 PTK7 RIOK2 RIPK1 RIPK2 RIPK3 ROCK1 ROCK2 RPS6KA1 RPS6KA2 RPS6KA3 RPS6KA4 RPS6KA5 RPS6KA6 RPS6KB1 SIK2 SIK3 SLK SRC SRPK1 SRPK2 STK10 STK11 STK16 STK24 STK26 STK3 STK33 STK35 STK38 STK38L STK39 STK4 STRADA STRADB SYK TAOK1 TAOK2 TAOK3 TBK1 TBXT TEC TEK TGFBR1 TGFBR2 TLK1 TLK2 TNIK TNK2 TP53RK TRIM28 TTN TYK2 ULK3 VRK2 WEE1 WNK2 YES1
